Paper: PMC10663819 (part 4 of 4)
Source: Rummagene, which extracts columns of genes from supplementary tables. Genes are given as human symbols even where the study used another organism, and not in the table's order.

Column: mmc9.xlsx-Feuil1-Unnamed_0
Caption: cluster-specific markers were conducted as previously described. Top cluster-specific markers are provided in respectively **Table S8**  Table S8. Differential expression analysis of Young et al. dataset at a resolution of 0.7, related to STAR Methods
Genes (2025): A2M AAK1 ABCB1 ABCC3 ABI3 ABI3BP ACAA1 ACAA2 ACADM ACADSB ACAP1 ACAT1 ACKR1 ACMSD ACO1 ACO2 ACOT13 ACOT2 ACOT7 ACSL1 ACSL4 ACSM2A ACSM2B ACTA2 ACTB ACTG1 ACTN1 ACTN4 ACVRL1 ACY1 ACY3 ADAM15 ADAMTS1 ADAMTS12 ADAMTS13 ADAMTS5 ADAMTS6 ADAP2 ADCY4 ADCYAP1 ADD1 ADGRE2 ADGRE5 ADGRF5 ADGRG6 ADGRL2 ADGRL4 ADH5 ADI1 ADIRF ADM ADM2 AFAP1L1 AFDN AFF1 AFM AFP AGMAT AGRN AGXT AGXT2 AHCY AHI1 AHNAK AHSP AIF1 AIF1L AIFM1 AIG1 AK3 AK4 AKAP1 AKAP12 AKNA AKR1A1 AKR1B1 AKR1B10 AKR1C3 AKR7A2 AKR7A3 ALAS2 ALB ALDH1A1 ALDH1L1 ALDH2 ALDH3A2 ALDH4A1 ALDH6A1 ALDH7A1 ALDH8A1 ALDH9A1 ALDOA ALDOB ALOX5 ALOX5AP AMN AMN1 ANAPC13 ANAPC16 ANGPT2 ANGPTL3 ANGPTL4 ANKRD22 ANKRD28 ANKRD36C ANKS1A ANO6 ANP32B ANP32E ANPEP ANXA1 ANXA11 ANXA2 ANXA4 ANXA6 AOC1 AP1M2 AP1S1 AP1S2 APLP2 APOBEC3A APOBEC3C APOBEC3G APOC1 APOE APOL3 APOLD1 APOM APP AQP1 AQP11 AQP12A AREG ARG2 ARGLU1 ARHGAP11A ARHGAP11B ARHGAP18 ARHGAP24 ARHGAP29 ARHGAP9 ARHGDIB ARHGEF17 ARHGEF40 ARID5B ARL4A ARL4C ARL4D ARL6IP1 ARPC1B ARPC2 ARPC3 ARPC5 ARRDC2 ASAH1 ASF1B ASPDH ASPM ASRGL1 ASS1 ATAD2 ATAD5 ATF3 ATOSA ATOX1 ATP13A3 ATP1A1 ATP1B1 ATP5F1A ATP5F1B ATP5F1C ATP5F1D ATP5F1E ATP5IF1 ATP5MC1 ATP5MC2 ATP5MC3 ATP5ME ATP5MF ATP5MG ATP5MJ ATP5MK ATP5PB ATP5PD ATP5PF ATP5PO ATP6AP2 ATP6V0A4 ATP6V0B ATP6V0D2 ATP6V1A ATP6V1B1 ATP6V1C2 ATP6V1F ATP6V1G1 ATP6V1G3 ATP6V1H AURKAIP1 AURKB AXL AZGP1 BACE2 BAG1 BAIAP2 BANK1 BATF BBOX1 BCAM BCL2A1 BDH2 BEX2 BEX3 BEX4 BEX5 BGN BHLHE40 BHLHE41 BHMT BHMT2 BID BIN2 BIRC3 BIRC5 BKGD BMPR2 BNIP3 BNIP3L BPHL BRCA2 BSG BST2 BTG1 BTG2 BTG3 BTK BTLA BTNL9 BUB3 C11orf96 C12orf75 C19orf33 C19orf38 C1D C1QA C1QB C1QC C1R C1S C1orf162 C1orf21 C1orf54 C1orf56 C3 C3AR1 C5AR1 C5orf46 CA12 CA2 CA4 CA9 CALB2 CALCOCO2 CALCRL CALD1 CALHM6 CALM2 CALM3 CAMTA1 CAPG CAPN3 CARD16 CARMIL1 CASKIN2 CASP1 CAT CATSPERE CAV1 CAV2 CAVIN1 CAVIN2 CAVIN3 CBR1 CBX5 CCDC102B CCDC3 CCDC50 CCDC85B CCL14 CCL3 CCL4 CCL4L2 CCL5 CCN1 CCN2 CCNA2 CCNB2 CCND1 CCND2 CCND3 CCNG1 CCR7 CD109 CD14 CD151 CD160 CD163 CD2 CD22 CD24 CD244 CD247 CD27 CD300A CD300E CD302 CD34 CD36 CD37 CD3D CD3E CD3G CD40LG CD44 CD46 CD48 CD52 CD53 CD55 CD59 CD63 CD68 CD69 CD7 CD74 CD79A CD79B CD81 CD82 CD83 CD84 CD86 CD8A CD8B CD9 CD93 CD96 CD99 CDA CDC20 CDC42BPA CDC42EP4 CDC42SE1 CDCA8 CDH13 CDH16 CDH5 CDH6 CDK1 CDK18 CDKN1A CDKN2C CDKN3 CEACAM1 CEBPB CEBPD CELF2 CENPA CENPE CENPF CENPK CENPM CENPU CENPW CEP55 CEP78 CES2 CETN2 CFD CFDP1 CFI CFL1 CFP CGNL1 CHCHD10 CHCHD2 CHRM3 CISD1 CKAP2 CKAP2L CKB CKLF CKS1B CKS2 CLCNKA CLCNKB CLDN10 CLDN16 CLDN2 CLDN3 CLDN4 CLDN5 CLDN7 CLDN8 CLEC12A CLEC14A CLEC2B CLEC2D CLEC4A CLEC4E CLEC7A CLIC1 CLIC3 CLIC4 CLMN CLNK CLSPN CLTRN CLU CMBL CMC1 CMTM6 CMTM8 CNDP2 CNIH4 CNN3 CNPY3 COA3 COBLL1 COL18A1 COL1A2 COL3A1 COL4A1 COL4A2 COL6A1 COL6A2 COL8A1 COMT CORO1A CORO1B COTL1 COX17 COX20 COX4I1 COX4I2 COX5A COX5B COX6A1 COX6B1 COX6C COX7A1 COX7A2 COX7A2L COX7B COX7B2 COX7C COX8A COXFA4 COXFA4L2 CP CPA3 CPE CPEB4 CPM CPPED1 CPVL CR2 CRHBP CRIM1 CRIP1 CRIP2 CRISPLD2 CRTAM CRYAB CRYBG3 CRYL1 CRYM CRYZ CSF1 CSF1R CSF2RA CSF3R CSPG4 CSRNP1 CSRP1 CSRP2 CST3 CST7 CSTA CSTB CTLA4 CTNNBL1 CTSB CTSC CTSD CTSG CTSH CTSS CTSW CTSZ CTTNBP2NL CTXN3 CUBN CX3CL1 CXCL12 CXCL14 CXCL16 CXCL8 CXCR4 CYB5A CYB5R3 CYBA CYBB CYC1 CYCS CYGB CYP17A1 CYP2E1 CYP4A11 CYSTM1 CYTIP CYYR1 DAAM2 DAB2 DAO DARS1 DBI DCAF12 DCXR DDAH1 DDAH2 DDC DDIT4 DDT DDX10 DDX39A DECR1 DEFB1 DEK DENND3 DEPP1 DHRS3 DHRS4 DHRS4L2 DHRS7 DIO1 DIPK2B DLC1 DLGAP5 DLL4 DMAC1 DMGDH DMKN DNAJA1 DNAJB1 DNAJB11 DNAJC19 DNAJC9 DNASE1L3 DNMT1 DNPH1 DOCK4 DOCK6 DOCK9 DPEP1 DPYS DPYSL2 DRAP1 DSG2 DSP DST DSTN DTYMK DUSP1 DUSP11 DUSP2 DUSP21 DUSP22 DUSP23 DUSP4 DUSP5 DUSP6 DUSP9 DUT DYNLL1 EAF2 EBF1 ECE1 ECH1 ECHDC3 ECHS1 ECI2 EDN1 EDNRB EFHD1 EFHD2 EFNA1 EFNB1 EFNB2 EGFL7 EGLN3 EGR1 EHD3 EHD4 EHHADH EID1 EIF3E EIF3K EIF4EBP1 ELF1 ELF3 ELK3 ELN ELOB EMB EMCN EML1 EMP1 EMP2 EMP3 EMX2 ENG ENO1 ENPEP ENPP2 ENTPD1 ENTPD6 EPAS1 EPB41L2 EPCAM EPHB4 EPHX2 EPS8 EREG ERG ERH ERLN ERP27 ERRFI1 ESAM ESD ESM1 ETFA ETFB ETFRF1 ETS2 EVI2B EVL EZH2 F2RL3 FABP1 FABP3 FABP4 FABP5 FAH FAHD1 FAM107A FAM110A FAM111A FAM111B FAM13A FAM151A FAM162A FAM167B FAM24B FAM3B FAM53C FANCI FAS FBLN2 FBP1 FBXO21 FBXO32 FCAR FCER1G FCER2 FCGR1A FCGR2A FCGR2B FCGR3A FCGRT FCMR FCN1 FCN3 FDX1 FEN1 FGF9 FGFBP2 FGFR1 FGL2 FGR FILIP1 FILIP1L FIS1 FKBP11 FKBP1A FKBP2 FKBP5 FKBP9 FLNA FLNB FLT1 FMO1 FN1 FOLR1 FOS FOSB FOXI1 FOXP1 FOXP3 FOXS1 FPR1 FPR2 FRMD3 FRMD4A FRZB FSTL1 FSTL3 FTCD FTH1 FTL FUOM FXYD2 FXYD5 FXYD6 FYB1 FZD4 GABARAP GABARAPL1 GABARAPL2 GADD45A GADD45B GALC GALNT11 GAMT GAPDH GAPT GARRE1 GAS2L1 GAS6 GASK1B GATA2 GATM GBP2 GBP4 GBP5 GCA GCHFR GCSAML GCSH GDF15 GFOD1 GGACT GGH GGT1 GHITM GIMAP7 GIMAP8 GIPC2 GJA1 GJA4 GJA5 GJC1 GK GLIPR1 GLO1 GLRX GLS GLTP GLUD1 GLUL GLYAT GLYATL1 GMFG GMPR GNAI2 GNAS GNG11 GNG2 GNLY GOLM1 GPAT3 GPD1 GPIHBP1 GPM6A GPNMB GPR171 GPR183 GPR34 GPR65 GPX1 GPX3 GPX4 GRB10 GRB14 GRHPR GRN GSAP GSN GSTA1 GSTA2 GSTM3 GSTP1 GTF2H5 GTSE1 GUCY1A1 GUCY1B1 GYPC GZMA GZMB GZMH GZMK GZMM H1-2 H1-3 H1-4 H2AC20 H2AX H2AZ1 H2AZ2 H3-3A H3-3B H4C3 HADH HADHB HAGH HAO2 HAVCR2 HBA1 HBA2 HBB HBD HBG2 HBM HCK HCLS1 HCST HDC HDDC2 HECW2 HEG1 HELLS HEPACAM2 HERPUD1 HES1 HES4 HEXIM1 HEYL HGD HIBADH HIBCH HIF1A HIF3A HIGD1A HIGD1B HILPDA HINT1 HINT2 HIP1 HIPK2 HLA-A HLA-DMA HLA-DMB HLA-DPA1 HLA-DPB1 HLA-DQA1 HLA-DQA2 HLA-DQB1 HLA-DRA HLA-DRB1 HLA-DRB5 HLA-E HLA-F HMGB1 HMGB2 HMGB3 HMGN1 HMGN2 HMGN3 HMMR HNRNPR HOPX HP1BP3 HPD HPGD HPGDS HPRT1 HRCT1 HSBP1 HSD11B2 HSD17B14 HSP90AA1 HSPA12B HSPA1A HSPA1B HSPA2 HSPA6 HSPB1 HSPD1 HSPE1 HSPG2 HSPH1 HTRA1 HYAL2 ICA1 ICAM2 ICAM4 ICOS ID1 ID2 ID3 ID4 IDH1 IDH2 IDS IER2 IER3 IFI16 IFI27 IFI30 IFI44L IFITM1 IFITM2 IFITM3 IFNG IFNGR1 IFT25 IGF2 IGFBP2 IGFBP3 IGFBP4 IGFBP5 IGFBP7 IGSF6 IL13RA1 IL18 IL1B IL2RB IL2RG IL32 IL33 IL33R IL4R IL6ST IL7R ILK INHBB INPP4B INSR INTS6 IQGAP1 IRAK3 IRS2 ISCU ISG20 ISOC2 ISYNA1 ITGA1 ITGA11 ITGA4 ITGA6 ITGA8 ITGB1 ITGB2 ITGB8 ITM2A ITM2B ITM2C ITPRIP IVNS1ABP JAG1 JAM2 JAML JCHAIN JPT1 JUN JUNB KANK2 KCNAB1 KCNE4 KCNJ15 KCNJ8 KCNMA1 KCNN3 KCTD12 KDR KGD4 KHK KIAA1191 KIF11 KIF15 KIF20B KIFC1 KIT KL KLF2 KLF4 KLF6 KLF7 KLF9 KLHL23 KLHL5 KLK10 KLRB1 KLRC1 KLRD1 KLRF1 KLRG1 KNG1 KNL1 KPNA2 KRT18 KRT19 KRT7 KRT71 KRT8 KRT81 KRT82 KRT83 KRT86 KRTAP5-8 KTN1 LACTB2 LAG3 LAIR1 LAMA4 LAMB2 LAMTOR5 LAPTM4A LAPTM5 LBR LCK LCP1 LDB2 LDHA LDHB LDHD LEF1 LEO1 LEPROT LEPROTL1 LGALS1 LGALS12 LGALS2 LGALS3 LGALS3BP LGALS9 LGI4 LGMN LHFPL6 LIFR LILRA1 LILRA2 LILRA5 LILRB1 LILRB2 LILRB3 LILRB4 LIMA1 LIMCH1 LIMD2 LIMS1 LIMS2 LIPA LITAF LMCD1 LMNA LMNB1 LMO2 LMO4 LMO7 LMOD1 LOX LPAR6 LPCAT2 LPP LRATD1 LRP1 LRP2 LRRC25 LRRC32 LRRC41 LRRC8A LRRK2 LST1 LTA4H LTB LTBP4 LTC4S LY86 LY96 LYAR LYN LYPLA1 LYPLAL1 LYST LYZ MACROD1 MACROH2A1 MAD2L1 MAFB MAFF MAL MAL2 MALL MAML1 MAOA MAOB MAP1B MAP3K6 MAP3K7CL MAP3K8 MAP4 MAPK1 MAPK11 MAPRE1 MARCHF1 MARCHF11 MARCKS MARCKSL1 MAST4 MATK MBP MCAM MCCD1 MCL1 MCM3 MCM7 MDH1 MDH2 MEF2A MEF2C MEIS2 MFGE8 MFSD1 MGP MGST1 MGST2 MGST3 MICOS10 MICOS13 MIF MIOX MKI67 MLPH MME MMP24OS MMRN2 MNDA MOCS2 MORN2 MPC1 MPC2 MPEG1 MPST MPZL2 MRPL13 MRPL27 MRPL33 MRPL40 MRPL41 MRPL51 MRPS33 MRPS6 MS4A1 MS4A2 MS4A4A MS4A6A MS4A7 MSI2 MSR1 MSRA MSRB1 MSRB3 MT-CO3 MT-ND1 MT1E MT1F MT1G MT1H MT1M MT1X MT2A MT3 MTARC2 MTCH2 MTHFD2 MTPN MTSS1 MTUS1 MTX2 MUC1 MUC12 MXD1 MYCT1 MYH11 MYL12A MYL6 MYL9 MYLK MYO1B MYO1C MYO1F MYO6 MZB1 MZT1 N4BP2L2 NAAA NABP1 NAMPT NAP1L1 NARS1 NAT8 NBEAL1 NCAPG NCAPG2 NCF1 NCF2 NCOA4 NCOA7 NCOR2 NDRG1 NDRG2 NDUFA1 NDUFA11 NDUFA12 NDUFA13 NDUFA2 NDUFA3 NDUFA5 NDUFA6 NDUFA7 NDUFA8 NDUFAB1 NDUFB1 NDUFB10 NDUFB11 NDUFB2 NDUFB3 NDUFB4 NDUFB5 NDUFB6 NDUFB7 NDUFB8 NDUFB9 NDUFC1 NDUFS3 NDUFS4 NDUFS6 NDUFS7 NDUFS8 NDUFV1 NDUFV2 NEDD4L NEDD9 NES NEXN NFASC NFIA NFIB NFKBIA NFKBIZ NGFR NHERF1 NHERF2 NIBAN1 NICOL1 NIPSNAP2 NIT2 NKG7 NKTR NLRP3 NMB NNMT NOL3 NOP9 NOSIP NOSTRIN NOTCH3 NOTCH4 NOX4 NPC2 NPDC1 NPM1 NQO2 NR2F2 NR4A1 NR4A2 NRP1 NTHL1 NTM NTN4 NTS NUAK1 NUCB2 NUCKS1 NUDT1 NUDT16 NUDT4 NUF2 NUPR1 NUPR2 NUSAP1 OAT OAZ1 OAZ2 OCIAD2 ODF2L OGDHL OGFRL1 OLFML2A OLFML2B OLR1 ORC6 OSBPL1A OXCT1 P3H2 PABPC1 PABPC4 PAG1 PAH PALLD PALMD PARM1 PARP14 PAX2 PAX8 PBLD PBX1 PBXIP1 PCBD1 PCDH17 PCK1 PCK2 PCLAF PCNA PCP4 PCSK1N PCSK7 PDCD4 PDE1A PDGFD PDGFRB PDHA1 PDHB PDIA5 PDK4 PDLIM1 PDLIM5 PDLIM7 PDZD11 PDZK1 PDZK1IP1 PEBP1 PECAM1 PEPD PERP PFKP PFN1 PFN2 PGF PGRMC1 PHACTR1 PHACTR2 PHB1 PHLDA1 PHLDA3 PHTF2 PHYH PI16 PIK3C2A PIK3IP1 PIK3R1 PIK3R3 PILRA PIM2 PINK1 PIP4K2A PIPOX PKHD1 PKIB PKM PLAAT3 PLAC8 PLAC9 PLAT PLAUR PLCG2 PLD4 PLEK PLEKHA1 PLG PLIN2 PLK2 PLLP PLN PLOD2 PLPP1 PLPP3 PLS3 PLVAP PLXDC1 PLXDC2 PLXND1 PMAIP1 PMEPA1 PMP22 PNISR PNKD PODXL PODXL2 POLR2J3 POLR2L POU2F2 PPDPF PPFIBP1 PPIA PPIC PPP1R10 PPP1R12B PPP1R14A PPP1R15A PPP1R16A PPP1R1A PPP2R5C PPT1 PRAP1 PRC1 PRCP PRDM1 PRDX1 PRDX2 PRDX3 PRDX5 PRDX6 PREX2 PRF1 PRKCA PRMT9 PRNP PROCR PRODH2 PRPF38B PRPF40A PRR13 PRSS23 PRX PSAP PSAT1 PSIP1 PSMB2 PSMB9 PTER PTGDR PTGER3 PTGER4 PTGR1 PTH1R PTK2 PTMA PTMS PTN PTPN6 PTPN7 PTPRB PTPRC PTPRE PTPRG PTPRM PTTG1 PTTG1IP PXMP2 PYCARD PYHIN1 QDPR QPRT RAB11FIP3 RAB13 RAB1A RAB27B RAB2A RAB31 RAC1 RAC2 RAD21 RAD51AP1 RALY RAMP2 RAMP3 RAN RANBP1 RAP1B RAPGEF3 RAPGEF4 RAPGEF5 RARRES2 RASAL2 RASD1 RASGRP2 RASSF4 RBBP7 RBMS1 RBMS3 RBP1 RBP5 RBP7 RCAN2 RDX REL RENBP RESF1 REXO2 RGCC RGL1 RGN RGS1 RGS10 RGS11 RGS12 RGS13 RGS14 RGS18 RGS2 RGS21 RGS22 RGS5 RHAG RHBG RHCG RHEX RHOB RHOBTB3 RHOC RHOG RIDA RIMKLB RNASE1 RNASE11 RNASE12 RNASE13 RNASE6 RNASET2 RND3 RNF10 RNF115 RNF130 RNF144B RNF149 RNF152 RNF19A RNF213 ROBO4 RORA RPA3 RPGR RPL10 RPL13 RPL14 RPL18A RPL21 RPL24 RPL30 RPL31 RPL32 RPL34 RPL36 RPL36A RPL37 RPL39 RPL39L RPL4 RPL41 RPL5 RPLP0 RPLP2 RPS12 RPS13 RPS14 RPS15A RPS18 RPS25 RPS27 RPS27A RPS27L RPS29 RPS3A RPS4Y1 RPS5 RPS6 RPS8 RPSA RRAS RRBP1 RRM1 RRM2 RSRP1 RTKN2 RTN4 RUNX3 S100A1 S100A10 S100A11 S100A12 S100A13 S100A16 S100A2 S100A4 S100A6 S100A8 S100A9 S1PR1 S1PR3 S1PR5 SAMD3 SAMSN1 SAP18 SARAF SASH1 SAT1 SAT2 SATB1 SC5D SCCPDH SCIN SCNN1A SCOC SCP2 SDC2 SDCBP SDF2L1 SDHB SDHC SDHD SEC14L1 SEC61G SEC62 SELENOM SELENOP SELENOW SELL SELP SEMA3G SEMA6A SERF2 SERP1 SERPINA1 SERPINA11 SERPINA12 SERPINB1 SERPINB6 SERPINE2 SERPINF1 SERPING1 SESN3 SET SGK1 SGO2 SH3BGRL3 SH3BP5 SH3YL1 SHANK3 SHE SHMT1 SHROOM4 SIGIRR SIGLEC10 SIRPG SKA2 SKAP1 SKP1 SLAMF1 SLC11A1 SLC12A1 SLC13A1 SLC13A3 SLC14A1 SLC16A3 SLC16A4 SLC16A9 SLC17A3 SLC18A2 SLC1A3 SLC22A12 SLC22A2 SLC22A6 SLC22A8 SLC25A3 SLC25A31 SLC25A37 SLC25A39 SLC25A4 SLC25A41 SLC25A5 SLC25A51 SLC25A52 SLC25A53 SLC25A6 SLC26A4 SLC26A7 SLC27A2 SLC2A3 SLC31A2 SLC34A1 SLC37A4 SLC38A11 SLC38A2 SLC39A14 SLC39A5 SLC3A1 SLC43A2 SLC44A1 SLC4A1 SLC4A4 SLC4A9 SLC5A10 SLC5A12 SLC6A13 SLC6A19 SLC6A6 SLC7A7 SLC7A8 SLC7A9 SLC8A1 SLCO2A1 SLCO2B1 SLIRP SLIT3 SMAP2 SMC1A SMC2 SMC3 SMC4 SMCHD1 SMDT1 SMIM24 SMIM3 SMIM30 SMIM31 SMIM5 SMS SMTN SMYD3 SNCA SNCG SNRPF SNRPN SNU13 SNX10 SOCS1 SOCS2 SOCS3 SOD1 SOD2 SOD3 SORBS2 SORD SORL1 SOST SOX17 SOX18 SOX4 SPARC SPARCL1 SPC24 SPI1 SPINT2 SPN SPOCK2 SPON2 SPP1 SPRY1 SPTAN1 SPTBN1 SQLE SRGAP1 SRGAP3 SRGN SRI SRP14 SRP9 SRSF2 SRSF7 SSR4 SSRP1 SSTR2 SSUH2 ST13 ST6GAL1 STAB1 STAT3 STC1 STK17A STK17B STK4 STMN1 STOM STX11 STXBP2 SUB1 SUCLG1 SUCLG2 SUMO1 SUN1 SVIP SWAP70 SYAP1 SYNE1 SYNE2 SYNPO SYTL3 TACC1 TACC3 TACSTD2 TAGAP TAGLN TAGLN2 TAMALIN TANC1 TBC1D4 TBC1D8 TBCA TBX2 TBX3 TBXA2R TBXAS1 TCEAL4 TCEAL8 TCEAL9 TCF19 TCF4 TCF7L2 TCIM TCN2 TDP2 TDRP TEK TFCP2L1 TFF3 TFPI TFRC TGFB1I1 TGFBI TGFBR2 TGFBR3 TGM2 THAP4 THBD THBS1 THOC3 THSD7A THY1 TIE1 TIGIT TIMM13 TIMM8B TIMP1 TIMP2 TIMP3 TINAG TINAGL1 TIPIN TJP1 TK1 TKT TLE5 TLR2 TM4SF1 TM4SF18 TM6SF1 TM7SF3 TMBIM6 TMEM101 TMEM106C TMEM123 TMEM141 TMEM174 TMEM176A TMEM176B TMEM204 TMEM213 TMEM230 TMEM255B TMEM256 TMEM271 TMEM47 TMEM52B TMEM88 TMEM91 TMIGD2 TMPO TMSB10 TMSB4X TMT1A TMTC1 TNFAIP3 TNFRSF12A TNFRSF18 TNFRSF1B TNFRSF4 TNFRSF9 TNFSF10 TNFSF13B TNS1 TNS2 TOB1 TOP2A TOX TPD52 TPI1 TPM1 TPM2 TPM4 TPMT TPPP3 TPSAB1 TPSB2 TPT1 TPX2 TRA2B TREM1 TREM2 TRIM2 TRIM21 TRIM56 TSC22D1 TSC22D3 TSPAN1 TSPAN12 TSPAN13 TSPAN4 TSPAN7 TSPAN8 TSPO TST TSTD1 TTI2 TTN TUBA1B TUBB TUBB4B TXK TXN TXNDC17 TXNIP TYMP TYMS TYROBP UACA UBA2 UBB UBC UBE2C UBL5 UCHL1 UCP2 UGP2 UGT2B7 UMOD UPP1 UPP2 UQCC2 UQCR10 UQCR11 UQCRB UQCRC1 UQCRC2 UQCRFS1 UQCRH UQCRHL UQCRQ USP1 USP15 USP2 USP53 UTRN VAMP5 VAPA VASN VCAM1 VCAN VCL VDAC1 VDAC2 VDAC3 VEGFA VGLL4 VIM VMP1 VSIG4 VSIR VWA1 VWA5A VWF WARS1 WDR72 WFDC2 WNK1 WWTR1 XAF1 XCL1 XCL2 XPNPEP2 XPNPEP3 YBX1 YBX3 YEATS4 YWHAE YWHAH YWHAQ ZBED11 ZBTB16 ZDHHC12 ZEB1 ZEB2 ZFAND5 ZFHX3 ZFP36 ZFP36L1 ZFP36L2 ZNF331 ZNF704 ZNF765 ZNF90 ZNHIT1 ZSWIM4 ZWINT

Column: mmc9.xlsx-Feuil1-gene
Genes (1955): A2M AAK1 ABCC3 ABI3 ABI3BP ACAA1 ACAA2 ACADM ACADSB ACAP1 ACAT1 ACKR1 ACMSD ACO1 ACO2 ACOT13 ACOT2 ACOT7 ACSL1 ACSL4 ACSM2A ACSM2B ACTA2 ACTB ACTG1 ACTN1 ACTN4 ACVRL1 ACY1 ACY3 ADAM15 ADAMTS1 ADAMTS6 ADAP2 ADCY4 ADCYAP1 ADD1 ADGRE2 ADGRE5 ADGRF5 ADGRG6 ADGRL2 ADGRL4 ADH5 ADI1 ADIRF ADM AFAP1L1 AFDN AFF1 AFM AFP AGMAT AGRN AGXT AGXT2 AHCY AHI1 AHNAK AHSP AIF1 AIF1L AIFM1 AIG1 AK3 AK4 AKAP12 AKNA AKR1A1 AKR1B1 AKR1C3 AKR7A2 AKR7A3 ALAS2 ALB ALDH1A1 ALDH1L1 ALDH2 ALDH3A2 ALDH4A1 ALDH6A1 ALDH7A1 ALDH8A1 ALDH9A1 ALDOA ALDOB ALOX5 ALOX5AP AMN ANAPC13 ANGPT2 ANGPTL3 ANGPTL4 ANKRD22 ANKRD28 ANKRD36C ANKS1A ANO6 ANP32B ANP32E ANPEP ANXA1 ANXA11 ANXA2 ANXA4 ANXA6 AOC1 AP1M2 AP1S1 AP1S2 APLP2 APOBEC3A APOBEC3C APOBEC3G APOC1 APOE APOL3 APOLD1 APOM APP AQP1 AREG ARG2 ARGLU1 ARHGAP11A ARHGAP11B ARHGAP18 ARHGAP24 ARHGAP29 ARHGAP9 ARHGDIB ARHGEF17 ARHGEF40 ARID5B ARL4A ARL4C ARL4D ARL6IP1 ARPC1B ARPC2 ARPC3 ARPC5 ARRDC2 ASAH1 ASF1B ASPDH ASPM ASRGL1 ASS1 ATAD2 ATAD5 ATF3 ATOSA ATOX1 ATP13A3 ATP1A1 ATP1B1 ATP5F1A ATP5F1B ATP5F1C ATP5F1D ATP5F1E ATP5IF1 ATP5MC1 ATP5MC2 ATP5MC3 ATP5ME ATP5MF ATP5MG ATP5MJ ATP5MK ATP5PB ATP5PD ATP5PF ATP5PO ATP6AP2 ATP6V0A4 ATP6V0B ATP6V0D2 ATP6V1A ATP6V1B1 ATP6V1C2 ATP6V1F ATP6V1G1 ATP6V1G3 ATP6V1H AURKAIP1 AURKB AXL AZGP1 BACE2 BAG1 BAIAP2 BANK1 BATF BBOX1 BCAM BCL2A1 BDH2 BEX2 BEX3 BEX4 BEX5 BGN BHLHE40 BHLHE41 BHMT BHMT2 BID BIN2 BIRC3 BIRC5 BKGD BMPR2 BNIP3 BNIP3L BPHL BRCA2 BSG BST2 BTG1 BTG2 BTG3 BTK BTNL9 BUB3 C11orf96 C12orf75 C19orf33 C19orf38 C1D C1QA C1QB C1QC C1R C1S C1orf162 C1orf21 C1orf54 C1orf56 C3 C3AR1 C5AR1 C5orf46 CA12 CA2 CA4 CA9 CALB2 CALCOCO2 CALCRL CALD1 CALHM6 CALM2 CALM3 CAMTA1 CAPG CAPN3 CARD16 CARMIL1 CASKIN2 CASP1 CAT CAV1 CAV2 CAVIN1 CAVIN2 CAVIN3 CBR1 CBX5 CCDC102B CCDC3 CCDC50 CCDC85B CCL14 CCL3 CCL4 CCL4L2 CCL5 CCN1 CCN2 CCNA2 CCNB2 CCND1 CCND2 CCND3 CCNG1 CCR7 CD109 CD14 CD151 CD160 CD163 CD2 CD24 CD247 CD27 CD300A CD300E CD302 CD34 CD36 CD37 CD3D CD3E CD3G CD40LG CD44 CD46 CD48 CD52 CD53 CD55 CD59 CD63 CD68 CD69 CD7 CD74 CD79A CD79B CD81 CD82 CD83 CD84 CD86 CD8A CD8B CD9 CD93 CD96 CDA CDC20 CDC42BPA CDC42EP4 CDC42SE1 CDCA8 CDH13 CDH16 CDH5 CDH6 CDK1 CDK18 CDKN1A CDKN2C CDKN3 CEACAM1 CEBPB CEBPD CELF2 CENPA CENPE CENPF CENPK CENPM CENPU CENPW CEP55 CEP78 CES2 CETN2 CFD CFDP1 CFI CFL1 CFP CGNL1 CHCHD10 CHCHD2 CHRM3 CISD1 CKAP2 CKAP2L CKB CKLF CKS1B CKS2 CLCNKA CLCNKB CLDN10 CLDN16 CLDN2 CLDN3 CLDN4 CLDN5 CLDN7 CLDN8 CLEC12A CLEC14A CLEC2B CLEC2D CLEC4A CLEC4E CLEC7A CLIC1 CLIC3 CLIC4 CLMN CLNK CLSPN CLTRN CLU CMBL CMC1 CMTM6 CMTM8 CNDP2 CNIH4 CNN3 CNPY3 COA3 COBLL1 COL18A1 COL1A2 COL3A1 COL4A1 COL4A2 COL6A1 COL6A2 COL8A1 COMT CORO1A CORO1B COTL1 COX17 COX20 COX4I1 COX4I2 COX5A COX5B COX6A1 COX6B1 COX6C COX7A1 COX7A2 COX7A2L COX7B COX7C COX8A COXFA4 COXFA4L2 CP CPA3 CPE CPEB4 CPM CPPED1 CPVL CRHBP CRIM1 CRIP1 CRIP2 CRISPLD2 CRTAM CRYAB CRYBG3 CRYL1 CRYM CRYZ CSF1 CSF1R CSF2RA CSF3R CSPG4 CSRNP1 CSRP1 CSRP2 CST3 CST7 CSTA CSTB CTLA4 CTNNBL1 CTSB CTSC CTSD CTSG CTSH CTSS CTSW CTSZ CTTNBP2NL CTXN3 CUBN CX3CL1 CXCL12 CXCL14 CXCL16 CXCL8 CXCR4 CYB5A CYB5R3 CYBA CYBB CYC1 CYCS CYGB CYP17A1 CYP4A11 CYSTM1 CYTIP CYYR1 DAAM2 DAB2 DAO DARS1 DBI DCAF12 DCXR DDAH1 DDAH2 DDC DDIT4 DDT DDX10 DDX39A DECR1 DEFB1 DEK DENND3 DEPP1 DHRS3 DHRS4 DHRS4L2 DHRS7 DIO1 DIPK2B DLC1 DLGAP5 DLL4 DMAC1 DMGDH DMKN DNAJA1 DNAJB1 DNAJC19 DNAJC9 DNASE1L3 DNMT1 DNPH1 DOCK4 DOCK6 DOCK9 DPEP1 DPYS DPYSL2 DRAP1 DSG2 DSP DST DSTN DTYMK DUSP1 DUSP2 DUSP23 DUSP4 DUSP5 DUSP6 DUSP9 DUT DYNLL1 EAF2 EBF1 ECE1 ECH1 ECHDC3 ECHS1 ECI2 EDN1 EDNRB EFHD1 EFHD2 EFNA1 EFNB1 EFNB2 EGFL7 EGLN3 EGR1 EHD3 EHD4 EHHADH EID1 EIF3E EIF3K EIF4EBP1 ELF1 ELF3 ELK3 ELN ELOB EMB EMCN EML1 EMP1 EMP2 EMP3 EMX2 ENG ENO1 ENPEP ENPP2 ENTPD1 EPAS1 EPB41L2 EPCAM EPHB4 EPHX2 EPS8 EREG ERG ERH ERLN ERP27 ERRFI1 ESAM ESD ESM1 ETFA ETFB ETFRF1 ETS2 EVI2B EVL EZH2 F2RL3 FABP1 FABP3 FABP4 FABP5 FAH FAHD1 FAM107A FAM110A FAM111A FAM111B FAM13A FAM151A FAM162A FAM167B FAM24B FAM3B FAM53C FANCI FBLN2 FBP1 FBXO21 FBXO32 FCAR FCER1G FCGR1A FCGR2A FCGR2B FCGR3A FCGRT FCMR FCN1 FCN3 FDX1 FEN1 FGF9 FGFBP2 FGFR1 FGL2 FGR FILIP1 FILIP1L FIS1 FKBP11 FKBP1A FKBP2 FKBP5 FKBP9 FLNA FLNB FLT1 FMO1 FN1 FOLR1 FOS FOSB FOXI1 FOXP1 FOXP3 FOXS1 FPR1 FPR2 FRMD3 FRMD4A FRZB FSTL1 FSTL3 FTCD FTH1 FTL FUOM FXYD2 FXYD5 FXYD6 FYB1 FZD4 GABARAP GABARAPL1 GABARAPL2 GADD45A GADD45B GALC GALNT11 GAMT GAPDH GAPT GARRE1 GAS2L1 GAS6 GASK1B GATA2 GATM GBP2 GBP4 GBP5 GCA GCHFR GCSAML GCSH GDF15 GFOD1 GGACT GGH GGT1 GHITM GIMAP7 GIMAP8 GIPC2 GJA1 GJA4 GJA5 GJC1 GK GLIPR1 GLO1 GLRX GLS GLTP GLUD1 GLUL GLYAT GLYATL1 GMFG GMPR GNAI2 GNAS GNG11 GNG2 GNLY GOLM1 GPAT3 GPD1 GPIHBP1 GPM6A GPNMB GPR171 GPR183 GPR34 GPR65 GPX1 GPX3 GPX4 GRB10 GRB14 GRHPR GRN GSAP GSN GSTA1 GSTA2 GSTM3 GSTP1 GTF2H5 GTSE1 GUCY1A1 GUCY1B1 GYPC GZMA GZMB GZMH GZMK GZMM H1-2 H1-3 H1-4 H2AC20 H2AX H2AZ1 H2AZ2 H3-3A H3-3B H4C3 HADH HADHB HAGH HAO2 HAVCR2 HBA1 HBA2 HBB HBD HBG2 HBM HCK HCLS1 HCST HDC HDDC2 HECW2 HEG1 HELLS HEPACAM2 HERPUD1 HES1 HES4 HEXIM1 HEYL HGD HIBADH HIBCH HIF1A HIF3A HIGD1A HIGD1B HILPDA HINT1 HINT2 HIP1 HIPK2 HLA-A HLA-DMA HLA-DMB HLA-DPA1 HLA-DPB1 HLA-DQA1 HLA-DQA2 HLA-DQB1 HLA-DRA HLA-DRB1 HLA-DRB5 HLA-E HLA-F HMGB1 HMGB2 HMGB3 HMGN1 HMGN2 HMGN3 HMMR HNRNPR HOPX HP1BP3 HPD HPGD HPGDS HPRT1 HRCT1 HSBP1 HSD11B2 HSD17B14 HSP90AA1 HSPA12B HSPA1A HSPA1B HSPA2 HSPA6 HSPB1 HSPD1 HSPE1 HSPG2 HSPH1 HTRA1 HYAL2 ICA1 ICAM2 ICOS ID1 ID2 ID3 ID4 IDH1 IDH2 IDS IER2 IER3 IFI16 IFI27 IFI30 IFI44L IFITM1 IFITM2 IFITM3 IFNG IFNGR1 IGF2 IGFBP2 IGFBP3 IGFBP4 IGFBP5 IGFBP7 IGSF6 IL13RA1 IL18 IL1B IL2RB IL2RG IL32 IL33 IL33R IL4R IL6ST IL7R ILK INHBB INPP4B INSR INTS6 IQGAP1 IRAK3 IRS2 ISCU ISG20 ISOC2 ISYNA1 ITGA1 ITGA4 ITGA6 ITGA8 ITGB1 ITGB2 ITGB8 ITM2A ITM2B ITM2C ITPRIP IVNS1ABP JAG1 JAM2 JAML JCHAIN JPT1 JUN JUNB KANK2 KCNAB1 KCNE4 KCNJ15 KCNJ8 KCNMA1 KCNN3 KCTD12 KDR KGD4 KHK KIAA1191 KIF11 KIF15 KIF20B KIFC1 KIT KL KLF2 KLF4 KLF6 KLF7 KLF9 KLHL23 KLHL5 KLRB1 KLRC1 KLRD1 KLRF1 KLRG1 KNG1 KNL1 KPNA2 KRT18 KRT19 KRT7 KRT8 KRT81 KRT86 KRTAP5-8 KTN1 LACTB2 LAG3 LAIR1 LAMA4 LAMB2 LAMTOR5 LAPTM4A LAPTM5 LBR LCK LCP1 LDB2 LDHA LDHB LDHD LEF1 LEO1 LEPROT LEPROTL1 LGALS1 LGALS2 LGALS3 LGALS3BP LGALS9 LGI4 LGMN LHFPL6 LIFR LILRA1 LILRA2 LILRA5 LILRB1 LILRB2 LILRB3 LILRB4 LIMA1 LIMCH1 LIMD2 LIMS1 LIMS2 LIPA LITAF LMCD1 LMNA LMNB1 LMO2 LMO4 LMO7 LMOD1 LOX LPAR6 LPCAT2 LPP LRATD1 LRP2 LRRC25 LRRC32 LRRC41 LRRC8A LRRK2 LST1 LTA4H LTB LTBP4 LTC4S LY86 LY96 LYAR LYN LYPLA1 LYPLAL1 LYST LYZ MACROD1 MACROH2A1 MAD2L1 MAFB MAFF MAL MAL2 MALL MAML1 MAOA MAOB MAP1B MAP3K6 MAP3K7CL MAP3K8 MAP4 MAPK1 MAPRE1 MARCHF1 MARCKS MARCKSL1 MAST4 MATK MBP MCAM MCCD1 MCL1 MCM3 MCM7 MDH1 MDH2 MEF2A MEF2C MEIS2 MFGE8 MFSD1 MGP MGST1 MGST2 MGST3 MICOS10 MICOS13 MIF MIOX MKI67 MLPH MME MMP24OS MMRN2 MNDA MOCS2 MORN2 MPC1 MPC2 MPEG1 MPST MPZL2 MRPL13 MRPL27 MRPL33 MRPL40 MRPL41 MRPL51 MRPS33 MRPS6 MS4A1 MS4A2 MS4A4A MS4A6A MS4A7 MSI2 MSR1 MSRA MSRB1 MSRB3 MT-CO3 MT-ND1 MT1E MT1F MT1G MT1H MT1M MT1X MT2A MT3 MTARC2 MTCH2 MTHFD2 MTPN MTSS1 MTUS1 MTX2 MUC1 MXD1 MYCT1 MYH11 MYL12A MYL6 MYL9 MYLK MYO1B MYO1C MYO1F MYO6 MZB1 MZT1 N4BP2L2 NAAA NABP1 NAMPT NAP1L1 NARS1 NAT8 NBEAL1 NCAPG NCF1 NCF2 NCOA4 NCOA7 NCOR2 NDRG1 NDRG2 NDUFA1 NDUFA11 NDUFA12 NDUFA13 NDUFA2 NDUFA3 NDUFA5 NDUFA6 NDUFA7 NDUFA8 NDUFAB1 NDUFB1 NDUFB10 NDUFB2 NDUFB3 NDUFB4 NDUFB5 NDUFB6 NDUFB7 NDUFB8 NDUFB9 NDUFC1 NDUFS3 NDUFS4 NDUFS6 NDUFS7 NDUFS8 NDUFV1 NDUFV2 NEDD4L NEDD9 NES NEXN NFASC NFIA NFIB NFKBIA NFKBIZ NHERF1 NHERF2 NIBAN1 NICOL1 NIPSNAP2 NIT2 NKG7 NKTR NLRP3 NMB NNMT NOL3 NOSIP NOSTRIN NOTCH3 NOTCH4 NOX4 NPC2 NPDC1 NPM1 NQO2 NR2F2 NR4A1 NR4A2 NRP1 NTHL1 NTM NTN4 NTS NUAK1 NUCB2 NUCKS1 NUDT1 NUDT16 NUDT4 NUF2 NUPR1 NUPR2 NUSAP1 OAT OAZ1 OAZ2 OCIAD2 ODF2L OGDHL OGFRL1 OLFML2A OLFML2B OLR1 ORC6 OSBPL1A OXCT1 P3H2 PABPC1 PABPC4 PAG1 PAH PALLD PALMD PARM1 PARP14 PAX2 PAX8 PBLD PBX1 PBXIP1 PCBD1 PCDH17 PCK1 PCK2 PCLAF PCNA PCP4 PCSK1N PCSK7 PDCD4 PDE1A PDGFD PDGFRB PDHA1 PDHB PDIA5 PDK4 PDLIM1 PDLIM5 PDLIM7 PDZK1 PDZK1IP1 PEBP1 PECAM1 PEPD PERP PFKP PFN1 PFN2 PGF PGRMC1 PHACTR1 PHACTR2 PHB1 PHLDA1 PHLDA3 PHTF2 PHYH PI16 PIK3C2A PIK3IP1 PIK3R1 PIK3R3 PILRA PIM2 PINK1 PIP4K2A PIPOX PKHD1 PKIB PKM PLAAT3 PLAC8 PLAC9 PLAT PLAUR PLCG2 PLD4 PLEK PLEKHA1 PLG PLIN2 PLK2 PLLP PLN PLOD2 PLPP1 PLPP3 PLS3 PLVAP PLXDC1 PLXDC2 PLXND1 PMAIP1 PMEPA1 PMP22 PNISR PNKD PODXL POLR2J3 POLR2L POU2F2 PPDPF PPFIBP1 PPIA PPIC PPP1R10 PPP1R12B PPP1R14A PPP1R15A PPP1R16A PPP1R1A PPP2R5C PPT1 PRAP1 PRC1 PRCP PRDM1 PRDX1 PRDX2 PRDX3 PRDX5 PRDX6 PREX2 PRF1 PRKCA PRMT9 PRNP PROCR PRODH2 PRPF38B PRR13 PRSS23 PRX PSAP PSAT1 PSIP1 PSMB2 PSMB9 PTER PTGDR PTGER3 PTGER4 PTGR1 PTH1R PTK2 PTMA PTMS PTN PTPN6 PTPN7 PTPRB PTPRC PTPRE PTPRG PTPRM PTTG1 PTTG1IP PXMP2 PYCARD PYHIN1 QDPR QPRT RAB11FIP3 RAB13 RAB1A RAB27B RAB2A RAB31 RAC1 RAC2 RAD21 RAD51AP1 RALY RAMP2 RAMP3 RAN RANBP1 RAP1B RAPGEF3 RAPGEF4 RAPGEF5 RARRES2 RASAL2 RASD1 RASGRP2 RASSF4 RBBP7 RBMS1 RBMS3 RBP1 RBP5 RBP7 RCAN2 RDX REL RENBP RESF1 REXO2 RGCC RGL1 RGN RGS1 RGS10 RGS13 RGS18 RGS2 RGS5 RHBG RHCG RHEX RHOB RHOBTB3 RHOC RHOG RIDA RIMKLB RNASE1 RNASE6 RNASET2 RND3 RNF10 RNF115 RNF130 RNF144B RNF149 RNF152 RNF19A RNF213 ROBO4 RORA RPA3 RPGR RPL10 RPL13 RPL14 RPL18A RPL21 RPL24 RPL30 RPL31 RPL32 RPL34 RPL36 RPL36A RPL37 RPL39 RPL39L RPL4 RPL41 RPL5 RPLP0 RPLP2 RPS12 RPS13 RPS14 RPS15A RPS18 RPS25 RPS27 RPS27A RPS27L RPS29 RPS3A RPS4Y1 RPS5 RPS6 RPS8 RPSA RRAS RRBP1 RRM1 RRM2 RSRP1 RTKN2 RTN4 RUNX3 S100A1 S100A10 S100A11 S100A12 S100A13 S100A16 S100A2 S100A4 S100A6 S100A8 S100A9 S1PR1 S1PR3 S1PR5 SAMD3 SAMSN1 SAP18 SARAF SASH1 SAT1 SAT2 SATB1 SC5D SCCPDH SCIN SCNN1A SCOC SCP2 SDC2 SDCBP SDF2L1 SDHB SDHC SDHD SEC14L1 SEC61G SEC62 SELENOM SELENOP SELENOW SELL SELP SEMA3G SEMA6A SERF2 SERP1 SERPINA1 SERPINB1 SERPINB6 SERPINE2 SERPINF1 SERPING1 SESN3 SET SGK1 SGO2 SH3BGRL3 SH3BP5 SH3YL1 SHE SHMT1 SHROOM4 SIGIRR SIGLEC10 SIRPG SKA2 SKAP1 SKP1 SLAMF1 SLC11A1 SLC12A1 SLC13A1 SLC13A3 SLC14A1 SLC16A3 SLC16A4 SLC16A9 SLC17A3 SLC18A2 SLC1A3 SLC22A12 SLC22A2 SLC22A6 SLC22A8 SLC25A3 SLC25A37 SLC25A39 SLC25A4 SLC25A5 SLC25A6 SLC26A4 SLC26A7 SLC27A2 SLC2A3 SLC31A2 SLC34A1 SLC37A4 SLC38A11 SLC38A2 SLC39A14 SLC39A5 SLC3A1 SLC43A2 SLC44A1 SLC4A1 SLC4A4 SLC4A9 SLC5A10 SLC5A12 SLC6A13 SLC6A19 SLC6A6 SLC7A7 SLC7A8 SLC7A9 SLC8A1 SLCO2A1 SLCO2B1 SLIRP SLIT3 SMAP2 SMC1A SMC2 SMC3 SMC4 SMCHD1 SMDT1 SMIM24 SMIM3 SMIM30 SMIM5 SMS SMTN SMYD3 SNCA SNCG SNRPF SNRPN SNU13 SNX10 SOCS1 SOCS2 SOCS3 SOD1 SOD2 SOD3 SORBS2 SORD SORL1 SOST SOX17 SOX18 SOX4 SPARC SPARCL1 SPC24 SPI1 SPINT2 SPN SPOCK2 SPON2 SPP1 SPRY1 SPTAN1 SPTBN1 SQLE SRGAP1 SRGAP3 SRGN SRI SRP14 SRP9 SRSF2 SRSF7 SSR4 SSRP1 SSTR2 SSUH2 ST13 ST6GAL1 STAB1 STAT3 STC1 STK17A STK17B STK4 STMN1 STOM STX11 STXBP2 SUB1 SUCLG1 SUCLG2 SUMO1 SUN1 SVIP SWAP70 SYAP1 SYNE1 SYNE2 SYNPO SYTL3 TACC1 TACC3 TACSTD2 TAGAP TAGLN TAGLN2 TAMALIN TANC1 TBC1D4 TBC1D8 TBCA TBX2 TBX3 TBXA2R TBXAS1 TCEAL4 TCEAL8 TCEAL9 TCF19 TCF4 TCF7L2 TCIM TCN2 TDP2 TEK TFCP2L1 TFF3 TFPI TGFB1I1 TGFBI TGFBR2 TGFBR3 TGM2 THAP4 THBD THBS1 THOC3 THSD7A THY1 TIE1 TIGIT TIMM13 TIMM8B TIMP1 TIMP2 TIMP3 TINAG TINAGL1 TIPIN TJP1 TK1 TKT TLE5 TLR2 TM4SF1 TM4SF18 TM6SF1 TM7SF3 TMBIM6 TMEM101 TMEM106C TMEM123 TMEM141 TMEM174 TMEM176A TMEM176B TMEM204 TMEM213 TMEM230 TMEM255B TMEM256 TMEM47 TMEM52B TMEM88 TMEM91 TMIGD2 TMPO TMSB10 TMSB4X TMT1A TMTC1 TNFAIP3 TNFRSF12A TNFRSF18 TNFRSF1B TNFRSF4 TNFRSF9 TNFSF10 TNFSF13B TNS1 TNS2 TOB1 TOP2A TOX TPD52 TPI1 TPM1 TPM2 TPM4 TPMT TPPP3 TPSAB1 TPSB2 TPT1 TPX2 TRA2B TREM1 TREM2 TRIM2 TRIM56 TSC22D1 TSC22D3 TSPAN1 TSPAN13 TSPAN4 TSPAN7 TSPAN8 TSPO TST TSTD1 TTN TUBA1B TUBB TUBB4B TXK TXN TXNDC17 TXNIP TYMP TYMS TYROBP UACA UBA2 UBB UBC UBE2C UBL5 UCHL1 UCP2 UGP2 UGT2B7 UMOD UPP1 UPP2 UQCC2 UQCR10 UQCR11 UQCRB UQCRC1 UQCRC2 UQCRFS1 UQCRH UQCRHL UQCRQ USP1 USP15 USP2 USP53 UTRN VAMP5 VAPA VASN VCAM1 VCAN VCL VDAC1 VDAC2 VDAC3 VEGFA VGLL4 VIM VMP1 VSIG4 VSIR VWA1 VWA5A VWF WARS1 WDR72 WFDC2 WNK1 WWTR1 XAF1 XCL1 XCL2 XPNPEP2 YBX1 YBX3 YEATS4 YWHAE YWHAH YWHAQ ZBED11 ZBTB16 ZDHHC12 ZEB1 ZEB2 ZFAND5 ZFHX3 ZFP36 ZFP36L1 ZFP36L2 ZNF331 ZNF704 ZNF765 ZNF90 ZNHIT1 ZSWIM4 ZWINT
